Source: Rummagene, which extracts columns of genes from supplementary tables. Genes are given as human symbols even where the study used another organism, and not in the table's order.

Genes (22): ADRA1A ARPP19 COG5 DCTPP1 FAM20B FBXL18 H2AC11 HGF HMOX1 IGFBP3 ITGA6 KDM8 MIDEAS NABP2 NDRG3 NECAB3 PLVAP PROZ PSD3 SACK1H TANGO6 ZNF74
Column: Table_1.XLSX-Supplemental_Table_S1-Unnamed_7
Caption: for subsequent analysis. Of these, 707 miRNAs overlapped between the TCGA and our datasets. **Supplementary Table 7**  TCGA Data—Identified molecules with reciprocal and non-reciprocal epigenetic regulation in HCC  Click here for additional data file

Genes (28): CARM1 DNMT3A EZH2 FTSJ1 JMJD1C JMJD4 JMJD7 METTL13 METTL14 METTL2A METTL2B METTL3 METTL5 MRM2 PRMT3 SMYD2 SMYD5 TMT1A TMT1B TRMT112 TRMT44 TRMT6 ZBTB21 ZBTB22 ZBTB3 ZBTB43 ZBTB7B ZBTB9
Column: Table_1.XLSX-Supplemental_Table_S3-Unnamed_5

Paper: PMC8453167
